Paper: PMC11685780
Source: Rummagene, which extracts columns of genes from supplementary tables. Genes are given as human symbols even where the study used another organism, and not in the table's order.

Column: 41598_2024_83665_MOESM1_ESM.pdf-2-Unnamed_7
Genes (9): CDC5L, CDC73, HSPA9, POLR2A, PRPF40A, RPL10, RPL36AL, SFSWAP, SMC1A

Column: 41598_2024_83665_MOESM1_ESM.pdf-3-LMO7
Genes (12): ADNP, CALM3, CAPZA1, EIF4A2, FTSJ3, H2AJ, MYO18A, NSA2, NUCLEOLIN, RPL32, RPL36, RPL38

Column: 41598_2024_83665_MOESM1_ESM.pdf-4-DIDO1
Genes (10): AFG3L2, DNTTIP2, ENO1, GNL3L, NOP16, RPL21, RPS26, RSRC2, SMARCA5, SYNCRIP

Column: 41598_2024_83665_MOESM1_ESM.pdf-5-GAS2L3
Genes (12): AHCTF1, EEF1D, FARP1, GSN, ITPRID2, LRPPRC, MRPS15, NUFIP1, RGPD4, SRSF2, TFIP11, YME1L1

Column: 41598_2024_83665_MOESM1_ESM.pdf-6-TBC1D10B
Genes (11): CCDC59, DCD, FASN, G3BP1, GAPDH, PNPLA6, RIOK1, RPL27, RPN1, SAP30BP, THBS1

Column: 41598_2024_83665_MOESM1_ESM.pdf-7-HNRNPC
Genes (12): CKAP4, DHX37, GPATCH4, HACD3, HRNR, MT-CO2, RBM15, SEC61A1, SUPT16H, VAT1, YES1, ZNF592

Column: 41598_2024_83665_MOESM1_ESM.pdf-8-Genes
Genes (27): B4GALT5, BCL6B, C2CD2L, CELF3, CLIP2, CNN2, CREB3L2, CYP26B1, DERL3, DNAJB5, ELOVL1, FOXP4, GATAD2B, GIPC1, IQGAP3, LRRC4B, NOVA2, PADI2, PDGFRA, PEA15, RASL10B, SYNGAP1, SYT2, TAF10, ZBTB4, ZBTB8A, ZNF703

Column: 41598_2024_83665_MOESM1_ESM.pdf-9-CDYL2
Genes (16): CHD3, CRX, CSMD2, ELFN2, HSPG2, ILRUN, KIF21B, LRRTM2, PKD1L2, PTK7, SFTPB, SH3PXD2A, SLC6A20, SRC, SRGAP3, TBC1D22B
